Paper: PMC8586371
Gene lists read by software from the paper's tables and supplementary files (Rummagene). Names were converted to human gene symbols, whatever the organism studied; row order is not kept.

Column: 41467_2021_26755_MOESM4_ESM.xlsx-Sheet1-Mapped_genes
Caption: joint selection threshold of Pthr < 0.0015 for both, ASD and ADHD risk, Gi|j (4.**2**)  Supplementary Data 2
Genes (38): TEK, PKD2L1, NTM, TGFBR2, MGAT5B, CARMIL1, RANBP2, EXOC4, AUH, ERBB4, XRN2, KIF26B, PIK3R3, EDAR, CACNA2D2, KIZ, MYO5A, MAST2, OSTN, TMIGD3, PEPD, CELA3A, TMOD3, IP6K2, ATP6V1C2, RHOA, CACNA1C, VWC2L, SCG3, BSN, FMO2, ZNF704, RUMY3, P3R3URF-PIK3R3, CSMD1, VAV3, KIAA1217, CHRM3
